Paper: PMC8671885 (part 1 of 2)
Source: Rummagene, which extracts columns of genes from supplementary tables. Genes are given as human symbols even where the study used another organism, and not in the table's order.

Column: DataSheet_1.xlsx-Table_S1-Sample_Label; DataSheet_1.xlsx-Table_S2-Sample-Id
Caption: merged data of both human (GSE178563) and human skin equivalent (GSE48495) is available in **Supplementary Table 6**  Complete differential expression profile from mite-infested human skin equivalents (GSE48456) and human skin biopsies (GSE178563)  Click here for additional data file
Genes (5): GDF5, ASPN, CTDSP2, FRZB, MATN3

Column: DataSheet_1.xlsx-Table_S4-Porcine_model_-_CS_-_C_Week_8_E-MTAB-6433
Genes (837): ORAI1, SLC35A5, KRT8, PEX11A, HES6, RIT1, SPI1, VWA2, BCL11B, SLITRK4, OR5B21, AHCY, GPI, MAP3K6, NCF2, NFIX, PRR15, NFKB1, CGA, RASA3, ABLIM1, REEP4, STARD7, MAN1A1, CCNG1, MCL1, SLC2A4, TSPAN33, CLDN4, IYD, TGFB1, TMCO1, ACE, SELENOP, HOXD10, PTPRE, NFIL3, CAMK4, CLDN19, DPP4, DHX32, ZMIZ1, VCP, IFI35, ARRDC4, ANXA9, TNFRSF1A, MYB, CHAC2, HLA-DOB, PER1, TAP1, RLIM, COL6A3, TIPE2, VANGL1, VAV3, C1QTNF6, SATB1, TNFSF13B, TFRC, SMPD2, RUNDC3A, LCP1, LMNB2, MLYCD, PTK2B, SDS, CSF1, RAB34, GPT2, HSPE1, GLDN, ATG4D, TEAD3, ALB, CDHR1, BMAL1, MTCH1, NUDCD1, ROMO1, GPM6B, CD2, STX11, RAB22A, ASRGL1, COASY, TSPAN1, TUBE1, RCN2, ADORA3, EPS15, LEP, SGPL1, CD3E, SUSD3, NFKBIE, FZR1, SLC23A2, FHL1, IL33R, KPNA2, ABHD2, WDFY2, PTGES, INSR, ZNF624, GPR68, CCL17, ICAM3, ZNF451, SOCS3, GLTP, GOLIM4, MARVELD3, LIMK2, LY75, COX10, PCK1, B2M, CSF2, TGM1, BTBD9, CSTB, PDCD1LG2, DCN, ARF5, MCM3AP, CARS2, CXCR6, PIWIL1, CD274, SNAPC1, SLC30A2, TGFA, CSPP1, STARD3, SLAMF7, FFAR2, EIF4ENIF1, PLAU, AP1B1, TESK1, C3, ZSWIM3, CCRL2, SMAD3, TEKT5, ADGRL4, IRF5, NME8, STRBP, ADIPOQ, MITF, GM2A, ERMP1, LIPA, P2RY10, PTBP3, STAP1, DDHD2, DSP, CD48, HRH4, SLC22A4, NCF1, CCR2, GCSH, BID, DRAM2, IL4, FAM124B, DST, CTSB, ACER3, STAR, ALMS1, MGST3, ASCL2, ELOVL1, NPFFR1, NGB, TMEM33, LY9, NPSR1, TCN1, ITPK1, CCDC88C, ATP2C1, DENND2D, EPHA1, EPCAM, ASB6, FOLR1, POGK, DNMBP, IRF7, ETFB, KANSL1, AQP3, CA2, ICAM1, AKAP12, KLF4, ENO3, NLGN3, PGLYRP4, FZD6, SCNN1G, ROR2, AMMECR1L, MMP12, STAT4, ESR1, FABP5, SLC61A1, TBC1D10A, EHF, TREX2, BACE1, ARHGAP25, PRDX3, CD4, PIK3R5, SLC25A37, ARHGAP29, USP9X, CD82, CD9, SELENOK, CRP, NTNG1, GRIA1, LZTS1, SEL1L2, CD3G, DCX, ERP27, SLC22A2, SBNO2, PLXNC1, GABRA5, GAL, NSUN2, AREL1, FAM110B, ZPLD1, RAE1, MED15, RAB3GAP1, GBF1, SLC7A13, HAL, ID1, EPOR, THYN1, TDRKH, CFAP43, LPL, ITIH4, NPY, DDC, ACAT2, ZNF391, DYNLL1, RPL38, ACAA2, CBR1, PROCR, CHSY1, DESI1, RAP2A, RELT, MASP1, RPL7L1, LAG3, ICOS, BCL9, SCARB1, ACIN1, SLC2A6, BATF3, GSTZ1, CTTNBP2, SKIC8, MMRN2, CLEC7A, SCNN1A, PTGS1, NKAIN3, LUM, XPO5, SAAL1, PDIA4, CKAP2L, EPHA2, PMPCA, RPL8, DPY19L4, KIT, RAB2A, S100A14, ARPC3, MPHOSPH9, XPO6, DERL1, BPIFC, WDR89, NUP210, TSGA10, EOGT, PHF10, TRIM9, CHEK1, LRP6, ITGB1, FCER1A, PSMC5, VPS37B, NEDD4L, NR5A2, EFNA1, BCL2L13, CDKN1A, NTRK1, NUAK2, RHOB, IL2, MALT1, P4HA1, STK38L, OSBP2, VSIG4, CCL22, SH3GL3, SLPI, RNF10, LGMN, NMU, MTTP, CRIM1, GPX3, SLC35B2, STK25, CSRNP3, DNAJC12, CD69, MYC, TGM5, CYB5A, TMEM254, MLPH, ATAT1, HMOX1, NRROS, NHERF1, DRG1, CD96, TXNIP, NT5DC2, ASPH, TUBB2B, GDF15, FBP1, PER2, ANKRD28, PAQR5, CD3D, PSMA3, ATP2A3, SLC35A3, SRGAP3, SUMF2, CBX4, ATP1A4, FAM161B, KIAA2013, SPSB4, COX20, AKAP1, AIFM2, FXR2, IRF1, KCNA1, GCNT1, CPQ, TTC24, CCR7, ITGB7, FKBP4, FADD, MED13L, TAGAP, KDR, M6PR, MMP9, SLC22A17, NFE2L3, PTPRK, CHIA, ARHGAP30, RPS6KA3, CTSZ, WDR46, DCDC2, MTUS1, DPP8, ACSL4, RRM2B, CDO1, VPS39, PRPF40A, OSR2, RHOV, ADCK5, AAMP, MDGA1, SFTPC, CHODL, ZFP64, ASS1, KCNA3, VEGFA, SLC25A6, TGFB3, IL4R, SLC4A11, MCMBP, CSN3, DUOXA2, DEPTOR, DOCK9, IL10RA, AEN, SART3, WIPI2, POR, TNMD, COL5A2, ANGPTL1, ATMIN, TMEM79, PPP2R5B, UCP2, LINS1, FOXF1, LYSMD4, TCF21, VPS13B, HLA-DRA, CD247, TRIM36, AP3B1, STEAP4, KIF4A, CD53, FUT2, SMIM19, RHCG, FAM78B, ATG14, SMAP2, ITM2B, FARP2, SCG2, ACOT9, CNTD1, UBR1, CD14, ZIC4, SYK, RAD54B, S100A12, IL4I1, RUFY2, TPD52, HPSE, RGN, SMPDL3A, MAGED1, SCNM1, SYNGR1, MSRB1, IGF1, SGO2, PRPF19, UBE2G2, SLC26A3, TAF3, KLF3, ARG2, RBP4, DNAJB1, PSMB4, RCOR2, LRWD1, DUOXA1, CEBPB, CREM, MAPKAPK3, IL1A, DUOX2, MYD88, DHX8, DPPA5, RCL1, MYL1, PSORS1C2, TLR1, RPUSD3, CXCR4, NUP214, HR, UNC5C, PIK3CG, CKM, DCST2, ZBTB32, CLCN6, TG, RPN2, TPM1, GRAP2, BRPF1, MPZL3, SACK1F, SPCS1, TCAP, TMEM63B, SLC5A1, PARP14, PTPN6, NKG7, PGRMC1, DR1, ATXN1, SELENOS, CITED2, SPP2, CST7, EIF4A1, PRMT5, TYROBP, CD40, OTUB2, CXCL8, GP2, MS4A5, DHX30, CD8A, CDKN3, NUP188, DOK2, ATP1A1, NSA2, ARHGEF38, CD163, VCL, SEC24C, S1PR5, HSD17B7, VTN, HAS3, HYAL2, ADAM8, SACK1A, SLC26A6, IL12RB1, CTSD, FBXO32, HSPA13, NOP9, PLIN1, FABP4, ABCF3, NABP1, IL20, DLX3, SLC11A2, PPP2R2A, KIF27, GFM1, SMPX, ENTPD3, SHISA2, TTI1, GPNMB, BBOX1, SMPD4, BRWD3, AIF1, AR, CYTH4, EIF3E, CCL8, PTPN1, CHRNA1, C5, TRA2B, KCNK5, C9, TMCC1, MED6, SYTL3, LRRIQ3, CUBN, FGF16, SIRT3, FOXP3, MS4A12, FSD1, EGLN3, MMP13, RSAD1, CHPF, DENND1A, PICK1, HNRNPH3, TYK2, TES, KLF16, ACTR3, EPHX3, BTBD3, S100A8, SIRT7, FEZ2, CCL3L1, INTS9, TNF, SLC39A4, SLC11A1, MCHR1, SLC16A9, C1QC, UCP3, SEC63, SLC22A15, AP5S1, SERPINB5, CYB5D2, BRD10, MMP7, PRDX5, LDHB, AVL9, NHERF2, DCBLD1, TXNRD1, RAG2, THBS1, MMP16, TMED5, CUL2, DLD, DUOX1, CDH1, DERL3, IL5, PLEKHH1, IL17RB, SIT1, TOR4A, CTSV, RUFY4, HDDC3, TTC21A, TSTD1, XBP1, STAG2, RAB3D, FITM2, FLAD1, GLRX3, ACADL, SAT1, ITGA2B, EYA3, KBTBD2, NQO1, ESRP1, PLBD1, LYZ, CA3, SLC30A1, NUP133, KCNIP2, FGL2, GPR39, CLDN5, SHF, FGFR1, PSMC6, MAPK6, RAPGEF1, UPK1B, CEP95, B3GLCT, NOSIP, SLITRK1, WDFY4, FADS6, PLEK2, MICU1, MS4A2, SRP54, ACO2, POC5, ZFAND5, HSPA12A, SRSF1, IDH2, SNX12, CTSS, GPSM3, RFC5, LRRC14, GPD1, XKR8, EXOSC3, ISG20L2, PSMA4, UBE2A, CERS3, TYSND1, NR1H3, GJA1, PPP1R11, NAGA, ANKZF1, CD36, CAPN1, PTGFRN, IFIT5, CALHM2, MAPK13, SLC60A1, CNPPD1, TUBGCP3, TLR6, IFNAR1, SLC3A1, CIPC, TNIP1, NOD2, ACKR4, POLR3A, VPS50, AAR2, STARD8, USP15, OAZ2, ARG1, GPAT3, EPHX2, HEATR5B, RAB27A, ANAPC7, HECA, KRT1, SLC25A39, TOP1, SLC7A7, AQP9, GIT2, CEP170, LGALS3, GIMAP8, LEPROT, AP5Z1, COLEC12, EMP1, CHL1, CERS4, SERPINB1, TCP1, UHRF1, RPGRIP1, DESI2, LPXN, HOXA3, CCDC93, TMEM71, TLN1, SETDB2, PTGFR, ARRB2, PSMB9, PI4KA, IL7R, THBD, ANKRD22, PEG10, RRBP1, PBXIP1, CD84, NOC3L, ADAM18, ICAM2, GAD2, PDXK, GINS4, IER3, AGPAT2, NSDHL, BCL2A1, ALPK2, TMBIM6, CH25H, UCHL3, PKN3, NRIP3, ANXA1, JAK3, MYH7, SLC5A5, RHOF, MEX3C, PTPA, MESP1, TOMM20, ANGPTL4, FRMPD1, ABHD4, LEMD3, NDRG2, MFAP2, MYOZ2, IL13, KCTD11, KPNA6, TNNI3, CFP, ICE2, TLR10, ABCF1, FBLIM1

Column: DataSheet_1.xlsx-Table_S4-Human_dataset_GSE178563
Genes (838): ZBTB32, ASB6, ASPH, TNMD, SPP2, ESR1, DDHD2, IRF5, AREL1, EPHX2, LMNB2, AQP3, MMP12, RRM2B, SLC7A7, USP15, COL6A3, HDDC3, MMP16, GAL, AIF1, ACOT9, LCP1, MLYCD, DESI2, ACE, IL17RB, POR, SCNN1G, SELENOK, FHL1, NCF2, CHPF, KPNA6, MFAP2, USP9X, NFKB1, TCF21, PRPF19, PIWIL1, NGB, SLC25A6, ABHD4, MED6, SLC25A37, TYSND1, CCL3L3, PLIN1, FRMPD1, STEAP4, FEZ2, FGFR1, SLC39A4, MYD88, RGN, MAPK13, DST, SELENOS, CYB5A, RCOR2, KLF4, SIRT7, UNC5C, GJA1, PKN3, ADCK5, EPCAM, NHERF2, UBR1, CYTH4, LDHB, RHOF, ALMS1, SACK1F, KIT, SPI1, ASRGL1, NPSR1, IL1A, RAE1, TOMM20, TPM1, COLEC12, LIPA, MTCH1, GBF1, CHAC2, EXOSC3, PIK3CG, DHX32, ATP2C1, NSUN2, TBC1D10A, DHX30, TNF, NUP210, P2RY10, JAK3, LEMD3, WDR89, GOLIM4, ACAA2, BRD10, TAP1, MAGED1, IER3, EPS15, NR5A2, ASCL2, RBP4, GLRX3, ICE2, NUDCD1, CSPP1, ITGB7, LRWD1, NMU, FAM124B, RAB34, CD84, MAP3K6, NQO1, SLC60A1, LY75, PRR15, OAZ2, NRROS, XPO6, RHOV, ATP1A1, CXCR6, ARRDC4, TGM5, VPS37B, AKAP1, B3GLCT, DR1, FAM161B, RELT, MYC, SLC7A13, SMPD4, ICOS, SLC3A1, NUP133, WDFY4, CD2, PPP2R2A, C5, ATAT1, FSD1, BCL11B, ARG2, RAPGEF1, IDH2, ALB, ETFB, EPOR, TSTD1, EGLN3, TMED5, B2M, ABCF1, EPHX3, DPY19L4, NDRG2, SELENOP, PSMC6, CD247, PDXK, SDS, PER1, ARHGEF38, NKG7, CD82, CTSD, CD53, LAG3, TNFSF13B, VPS39, TMCO1, RAB3D, ANGPTL1, PSMB9, TSPAN1, PTPN1, S100A12, SLC22A15, HNRNPH3, THBS1, UBE2G2, FABP4, TMEM79, CHODL, SLC4A11, NOP9, KDR, SLC23A2, COX20, PEX11A, GPR68, OSBP2, AHCY, RAB27A, POC5, LYZ, GCSH, STAP1, DLD, RPN2, SEC24C, GUCY2C, RPUSD3, SFTPC, KLF3, MESP1, SLC30A2, GABRA5, PTPRE, ARHGAP29, CRP, TMEM33, ACSL4, PSMA3, ITIH4, TNFRSF1A, CDKN1A, KCTD11, MARVELD3, ADAM18, EPHA1, S100A14, TAF3, SERPINB1, IL10RA, ZMIZ1, MITF, GAD2, RPGRIP1, ANXA1, EOGT, CTSZ, UPK1B, TMEM254, TRIM9, AMMECR1L, CCL22, TUBE1, HAS2, INTS9, IFI35, ANKRD22, BCL9, SUSD3, DRG1, ARG1, IL4, LRRC14, DCST2, CRIM1, FADS6, CDKN3, CCR7, TGM1, PLEKHH1, CCR2, IL12RB1, ANAPC7, KCNIP2, REEP4, PSMA4, TEKT5, TG, STARD3, SLC61A1, MMP13, MCMBP, ZFP64, MED13L, CDHR1, RAD54B, BATF3, IRF1, CH25H, KIAA2013, MED15, NPY, ATP1A4, S1PR5, CD69, PTPA, NFE2L3, TUBGCP3, CSTB, CNTD1, SRSF1, MYL1, CCDC88C, BTBD3, SLC2A6, PI4KA, C3, SLC35B2, CKAP2L, DNMBP, HSD17B7, SLAMF7, PTK2B, SHISA2, GPAT3, CD163, PSMB4, RUFY4, ENO3, POGK, HR, STAG2, VTN, GIT2, DUOX1, CAPN1, SYNGR1, FGL2, CTTNBP2, BBOX1, NKAIN3, CLDN19, DNAJB1, CD3E, GPSM3, MDGA1, MASP1, GDF15, ANKRD28, PMPCA, WDR46, FOXF1, IGF1, CSN3, AAR2, RFC5, COX10, HMOX1, DENND2D, EPHA2, FBLIM1, ZIC4, RAG2, NCF1, PIK3R5, LGMN, SEC63, HES6, ATG4D, PRPF40A, NSDHL, BCL2L13, LRP6, SLPI, ACTR3, NEDD4L, TLR10, MCHR1, FAM78B, RAB3GAP1, NT5DC2, ARRB2, CKM, ITM2B, EMP1, MALT1, RNF10, CHSY1, PTGES, RPS6KA3, SEL1L2, UCHL3, RIT1, NFIX, CD14, CD4, FADD, ACADL, M6PR, STAR, CTSV, ACER3, ICAM3, CHL1, HPSE, ATMIN, FARP2, PRDX5, ID1, DESI1, SYTL3, SERPINB5, NHERF1, RCL1, CCL18, FCER1A, BID, MMP7, SLC35A5, SLC5A1, AR, DSP, ANKZF1, SLC11A1, GLTP, FBP1, TOR4A, SGPL1, ICAM1, PTGFRN, STAT4, SUMF2, SH3GL3, FLAD1, SLC5A5, HLA-DOB, CYB5D2, GPD1, NTRK1, CD96, KBTBD2, TTC21A, IL7R, RAB2A, GRAP2, CREM, MS4A5, TES, NRIP3, TMEM63B, PLEK2, TTI1, DEPTOR, TMCC1, GPM6B, ADAM8, GM2A, TOP1, ARHGAP30, GRIA1, NAGA, HOXD10, SMPD2, ARF5, RRBP1, GPT2, MYOZ2, PHF10, HRH4, COASY, BMAL1, C1QTNF6, SLC16A9, DPP8, TEAD3, AP1B1, ACIN1, MPZL3, SOCS3, RHOB, IFNAR1, SBNO2, NTNG1, IYD, NOC3L, CBX4, ATXN1, PPP1R11, IL2, DCN, AEN, NABP1, GINS4, STRBP, DUOXA1, ITGB1, SYK, RCN2, GP2, PLAU, CCRL2, SMAP2, STK38L, DDC, IL5, RUFY2, ITPK1, MAPK6, TGFB3, XPO5, SLC22A17, FZD6, SNAPC1, S100A8, SLC26A6, NOD2, EIF3E, ANXA9, ERP27, MEX3C, NPFFR1, CUBN, NFKBIE, RUNDC3A, SIRT3, PARP14, CA2, AIFM2, PGRMC1, IL20, TMBIM6, SPCS1, CD40, CTSB, TLR1, MAPKAPK3, SLC22A4, HSPE1, PGLYRP4, GPATCH8, CEP170, TUBB2B, PSORS1C2, DNAJC12, TGFA, EIF4A1, MMRN2, LEPROT, PPP2R5B, NUAK2, SKIC8, POLR3A, TPD52, MSRB1, MTUS1, BPIFC, TSGA10, VPS13B, LRRIQ3, CA3, TLN1, VEGFA, SCNN1A, ABHD2, PAQR5, DCDC2, PEG10, THBD, ARPC3, GPX3, ERMP1, CD3G, TRIM36, OTUB2, IL33R, UHRF1, SCG2, LEP, CLEC7A, SAT1, LYSMD4, ZNF624, VSIG4, XBP1, KLF16, CSF2, ANGPTL4, SNX12, CXCR4, SLC30A1, FUT2, MCM3AP, CD36, DRAM2, HAL, NLGN3, PTPN6, DENND1A, SLC35A3, MCL1, LINS1, TLR6, PROCR, HECA, ACKR4, LUM, FAM110B, MMP9, UCP3, SLC25A39, TSPAN33, ZPLD1, SMAD3, HEATR5B, INSR, LPXN, ELOVL1, TNIP1, TREX2, CHIA, CLCN6, FBXO32, LY9, RPL7L1, RASA3, GIMAP8, EHF, PRMT5, RLIM, CNPPD1, DUOXA2, AGPAT2, IRF7, EIF4ENIF1, TYK2, ABCF3, SRGAP3, VWA2, HSPA13, CEBPB, CCL17, FGF16, CD3D, SMPX, PLXNC1, BCL2A1, KCNA1, MPHOSPH9, HLA-DRA, SACK1A, IL4I1, PTBP3, NFIL3, RPL38, CFP, ATG14, KCNK5, KANSL1, FKBP4, TXNIP, KIF27, SLITRK1, NUP214, PICK1, AAMP, STX11, GPI, AQP9, PDCD1LG2, PRDX3, ROR2, STARD8, ADGRL4, UCP2, CEP95, ALPK2, CLDN5, HOXA3, TYROBP, RPL8, ENTPD3, SLC11A2, DPPA5, DERL1, CCL8, WIPI2, SHF, LZTS1, DUOX2, DERL3, CFAP43, CSF1, TTC24, GLDN, CD274, FOXP3, CCL3, DCBLD1, AP5S1, TGFB1, MTTP, SLITRK4, GPNMB, VCP, CUL2, PTPRK, ZNF391, KRT1, HAS3, VAV3, LIMK2, PCK1, AVL9, VCL, KPNA2, EFNA1, DLX3, CAMK4, RAB22A, CD48, PER2, PTGFR, SLC22A2, IL13, CERS3, STARD7, P4HA1, SRP54, VANGL1, TCN1, CHRNA1, DOK2, PTGS1, ARHGAP25, FITM2, BTBD9, RSAD1, SIT1, DOCK9, SLC26A3, ESRP1, CPQ, CERS4, CGA, NUP188, AP3B1, ADIPOQ, FABP5, OSR2, ZNF451, IL4R, MYB, RAP2A, SLC2A4, STK25, CDH1, DHX8, TESK1, FFAR2, DPP4, CHEK1, MS4A12, C1QC, GSTZ1, PBXIP1, CIPC, TRA2B, SPSB4, ASS1, ZSWIM3, OR5B21, TIPE2, FOLR1, CXCL8, CITED2, MYH6, FXR2, FZR1, MGST3, SETDB2, ISG20L2, GFM1, CD9, TCP1, CBR1, BRWD3, TMIGD3, SART3, NR1H3, AKAP12, TXNRD1, MLPH, SATB1, NOSIP, MAN1A1, CARS2, WDFY2, HYAL2, SCARB1, ABLIM1, VPS50, KIF4A, CSRNP3, CDO1, ATP2A3, MICU1, DYNLL1, NME8, RHCG, UBE2A, SGO2, THYN1, TDRKH, TCAP, ACO2, COL5A2, KCNA3, MS4A2, CALHM2, ERN1, IFIT5, TMEM71, HSPA12A, CTSS, LPL, TAGAP, ZFAND5, KRT8, TNNI3, CST7, XKR8, AP5Z1, CCDC93, ROMO1, EYA3, CD8A, ACAT2, BRPF1, PSMC5, CLDN4, BACE1, C9, TFRC, SMPDL3A, SMIM19, LGALS3, GPR39, SAAL1, PDIA4, CCNG1, NSA2, DCX, GCNT1

Column: DataSheet_1.xlsx-Table_S4-Unnamed_5
Genes (841): DERL3, CLCN6, TMEM33, EPHX2, TYSND1, PSMC6, NUDCD1, CD36, LPXN, STAT4, RUFY4, CD4, OSR2, TIPE2, GCSH, IL2, TUBGCP3, MITF, HR, WDFY2, SERPINB5, SLC5A1, MPHOSPH9, SIRT3, NEDD4L, TLR10, ACADL, CXCR4, CRIM1, TDRKH, ELOVL1, LEPROT, LY75, CBR1, CA2, MESP1, LYZ, SYNGR1, AAMP, ICOS, PTGFR, FEZ2, P4HA1, EPHX3, SMPD4, VEGFA, RUFY2, CYTH4, DENND1A, FAM78B, SLC11A2, ANGPTL1, FBXO32, TGFB1, MAPK6, GP2, LY9, FOXF1, NTNG1, AEN, HSPA13, SLC61A1, UBE2A, NTRK1, GSTZ1, SEC24C, CCRL2, EPS15, PLEK2, CTSV, NAGA, UBR1, TCN1, C9, FABP4, MAN1A1, KIF4A, SUSD3, FBP1, TSPAN33, TMCC1, MSRB1, VPS37B, PEX11A, RCN2, TLN1, SLC25A37, EMP1, PRDX3, DCBLD1, DPP8, SOCS3, WDR46, SLC25A6, CEBPB, FITM2, RAP2A, KANSL1, HAL, CTSS, GRIA1, SMPD2, MMP12, UCP2, PRMT5, TG, CBX4, AVL9, PDCD1LG2, PDXK, UCHL3, PLIN1, RIT1, NR5A2, TAF3, DCDC2, CA3, STARD8, DUOXA2, CTTNBP2, ABCF3, GOLIM4, EIF4A1, CKAP2L, RAB27A, S100A12, NFIX, AQP3, ZFP64, HNRNPH3, TES, DR1, P2RY10, CD40, KIT, GM2A, CTSZ, TMEM79, CIPC, MYB, VSIG4, PTPRK, SCG2, DLX3, INTS9, TXNRD1, CD53, ANKRD28, CCDC88C, TMBIM6, SETDB2, ANGPTL4, ABHD2, SLC22A15, SGPL1, MGST3, RAB3GAP1, CD2, TAP1, RPL8, SIT1, SPCS1, DHX30, STK25, S100A8, AP5S1, ARRDC4, ARG1, IFNAR1, LUM, OR5B21, CREM, S100A14, ACAA2, PRDX5, ABCF1, TBC1D10A, BTBD3, GJA1, CHODL, AKAP12, C1QC, VAV3, RCOR2, TPM1, NKG7, TNMD, ICAM3, DCN, PARP14, XKR8, USP15, LEP, HSD17B7, S1PR5, DPP4, CSN3, SGO2, STARD3, FGL2, KCNA1, EPHA2, GPNMB, CCDC93, PCK1, UHRF1, RELT, COX10, PTGS1, NUP133, NUP214, RPUSD3, SMPDL3A, TGM5, CD163, MAGED1, CD3G, AREL1, USP9X, NCF2, GPSM3, SLC3A1, BCL2A1, KRT8, MDGA1, CUL2, CD48, SNX12, ZNF451, ADAM8, EXOSC3, IL12RB1, NABP1, CERS3, NOC3L, PAQR5, MCHR1, GRAP2, GFM1, SLPI, PTPRE, VWA2, NLGN3, CCL3L3, ADGRL4, TTC24, SLC25A39, ARG2, FGF16, SRSF1, ABHD4, GPD1, ATG14, FUT2, ARPC3, UBE2G2, PRPF40A, NT5DC2, NCF1, CHRNA1, SLC35B2, PGRMC1, PMPCA, PER1, MED13L, WIPI2, ADCK5, TMED5, CTSD, RAE1, FZD6, DOCK9, SACK1F, EOGT, IL4I1, LEMD3, LIPA, ANKRD22, LCP1, POC5, BCL11B, TLR1, PLXNC1, NQO1, ROR2, PSORS1C2, LZTS1, ALPK2, BATF3, PDIA4, TTI1, IYD, CD3D, SAT1, LDHB, SMPX, CD96, ACAT2, DYNLL1, MCMBP, PSMB4, RHOF, RHOB, IL20, EPOR, PLAU, PPP2R2A, TRIM9, RBP4, FADS6, DPY19L4, RAB34, CSF2, RUNDC3A, HSPE1, XPO6, PBXIP1, LRWD1, FCER1A, SH3GL3, NFKBIE, PEG10, HLA-DOB, ACKR4, PTPN1, NPFFR1, PKN3, NSA2, AP3B1, FADD, GPX3, ENTPD3, HMOX1, MTTP, B3GLCT, CDH1, IRF7, ZNF624, IL17RB, RHCG, MCL1, PI4KA, ROMO1, MEX3C, IFIT5, NOSIP, VTN, MYOZ2, PRR15, IRF5, NUP210, IL5, RAB3D, ERP27, C5, ARHGAP30, CDKN3, AHCY, AIF1, ANKZF1, ADAM18, ISG20L2, HRH4, SYTL3, BPIFC, RAD54B, BMAL1, SLC16A9, CDKN1A, SRP54, ZIC4, FXR2, CHEK1, HAS2, IFI35, ACTR3, RPL38, ATXN1, STAG2, PTGFRN, GPAT3, AMMECR1L, NME8, STAP1, CDO1, NRIP3, SCNN1A, FAM110B, ERMP1, SLC30A2, SNAPC1, CEP170, CHSY1, KIF27, TRA2B, BBOX1, NFE2L3, ITGB7, VPS13B, DERL1, TCF21, PTGES, KPNA6, KBTBD2, MLPH, CTSB, TGFA, CNPPD1, CEP95, CCL17, PER2, GLTP, THBS1, M6PR, CH25H, TNIP1, TCP1, SLAMF7, PTK2B, CAPN1, NSUN2, PHF10, ANXA1, FHL1, SCNN1G, PGLYRP4, HOXA3, CALHM2, AQP9, OSBP2, FSD1, RAPGEF1, GLDN, SMAP2, IGF1, CCNG1, SLC35A3, PTPA, MICU1, ARHGEF38, NFIL3, RLIM, FBLIM1, AKAP1, SAAL1, EPCAM, SHF, HECA, GBF1, TMEM71, BRD10, VPS50, GAD2, HES6, CD84, SMAD3, SLC2A6, ADIPOQ, SELENOS, SFTPC, BACE1, DCX, CD247, FRMPD1, TNFSF13B, GAL, GPM6B, CD69, CUBN, IL4, RNF10, DUOXA1, PIWIL1, HEATR5B, TMEM254, ASPH, DDC, HAS3, FLAD1, GLRX3, ARRB2, DENND2D, AIFM2, ACSL4, CXCL8, RFC5, CD82, ANXA9, FGFR1, ZSWIM3, TEAD3, DUOX1, MLYCD, IL33R, SUMF2, ZFAND5, CSTB, NHERF1, THBD, SEC63, FAM161B, NR1H3, CD14, SRGAP3, WDFY4, CERS4, RRM2B, TAGAP, DHX32, FARP2, EPHA1, STRBP, NRROS, FKBP4, MAP3K6, ATP1A4, CNTD1, KLF4, KLF3, NPY, SYK, CD274, NPSR1, PTBP3, BTBD9, MARVELD3, THYN1, GUCY2C, ZPLD1, ETFB, SLC11A1, ORAI1, CD8A, TSTD1, TOMM20, TYK2, FZR1, SLC35A5, GPI, ICE2, DESI1, C1QTNF6, ANAPC7, MED6, DNMBP, COASY, DESI2, DST, RHOV, VCP, HYAL2, VPS39, POLR3A, IL10RA, LIMK2, PICK1, ID1, CCL22, TREX2, CHIA, DCST2, CLDN5, CXCR6, TFRC, XBP1, IRF1, POGK, TMIGD3, SLC5A5, MYL1, TNF, MPZL3, DOK2, KCNIP2, SLC22A4, CCR7, LINS1, ABLIM1, RCL1, EIF3E, PRPF19, ALMS1, EIF4ENIF1, LRRIQ3, CARS2, CKM, RAG2, POR, ESRP1, TYROBP, RPGRIP1, MS4A12, IL1A, NUAK2, GPT2, ICAM1, NOD2, SERPINB1, LAG3, MASP1, CSF1, WDR89, TGM1, SCNM1, CSPP1, GIT2, KCNA3, EHF, ASCL2, TGFB3, COL6A3, SLC4A11, RPN2, ZBTB32, VCL, RPL7L1, SELENOK, EFNA1, TTC21A, SLC22A2, PSMA3, HLA-DRA, HDDC3, SMIM19, ARHGAP25, GPR39, FABP5, SATB1, UNC5C, SLC26A6, LRRC14, PROCR, SLC7A7, CSRNP3, AR, SHISA2, STARD7, ERN1, INSR, BRPF1, GABRA5, LGMN, RPS6KA3, AP5Z1, TSPAN1, COL5A2, CITED2, DLD, TNNI3, PSMA4, NGB, NDRG2, ASB6, CAMK4, XPO5, STAR, SBNO2, ACE, SELENOP, SLC7A13, FFAR2, ZMIZ1, ACIN1, NMU, ACO2, TLR6, PPP1R11, JAK3, PPP2R5B, CCL3, TNFRSF1A, TOR4A, ARF5, BRWD3, TMEM63B, IL7R, STK38L, LGALS3, RAB2A, KRT1, ITPK1, HOXD10, MYH6, ZNF391, MMP9, TSGA10, ASS1, RRBP1, CYB5A, MED15, ATP1A1, NUP188, CYB5D2, OTUB2, IDH2, REEP4, MAPKAPK3, SIRT7, DRAM2, MMP13, KLF16, NOP9, AGPAT2, BID, SEL1L2, MFAP2, RAB22A, HPSE, DEPTOR, ARHGAP29, C3, COX20, SLC60A1, DSP, TUBE1, SLC2A4, NSDHL, IL13, PTPN6, GPR68, TOP1, LYSMD4, OAZ2, RASA3, SPP2, ASRGL1, MMP7, DUOX2, NKAIN3, TUBB2B, CFAP43, CST7, CLDN4, TMCO1, AP1B1, FOLR1, ATMIN, ALB, DDHD2, LPL, UCP3, RSAD1, CCR2, SLC39A4, SLC22A17, PIK3R5, MYC, TEKT5, DRG1, DNAJC12, B2M, TRIM36, ESR1, HSPA12A, KDR, STEAP4, GINS4, CGA, MTUS1, EGLN3, CHPF, SLC30A1, TCAP, CLEC7A, CDHR1, FAM124B, TXNIP, MS4A2, GCNT1, STX11, PLEKHH1, ATP2C1, CD3E, DNAJB1, TPD52, KCNK5, KPNA2, SKIC8, KIAA2013, CHL1, CHAC2, UPK1B, IER3, LRP6, CD9, MTCH1, BCL2L13, ITM2B, CRP, MALT1, MS4A5, SPI1, ATAT1, SART3, LMNB2, DHX8, CLDN19, KCTD11, CCL18, ENO3, ATP2A3, MMRN2, ACER3, COLEC12, CPQ, RGN, MCM3AP, PSMB9, MMP16, ACOT9, IL4R, PIK3CG, CCL8, AAR2, SCARB1, ITGB1, ITIH4, NHERF2, DPPA5, SLITRK4, PSMC5, MAPK13, ATG4D, GPATCH8, CFP, EYA3, VANGL1, TESK1, CCL3L1, GIMAP8, BCL9, SLC23A2, SLITRK1, MYD88, SACK1A, SLC26A3, GDF15, SPSB4, SDS, FOXP3, NFKB1

Column: DataSheet_1.xlsx-Table_S5-Porcine_model_CS_-_OS_Week_8
Genes (1073): SAT1, ZFP36L1, TRIM42, COL6A3, FBN2, IVNS1ABP, MTX2, AHSG, SIX6, SIT1, PRKCA, TMEM248, NQO1, LCAT, ADRA2A, IQGAP2, WDR11, GCSAM, BZW1, PPP2CA, ORMDL1, PDCD7, TMEM67, BCR, GPR68, GHR, PRMT5, HPSE, SPMIP8, PRKAB2, RACK1, ANXA1, TEAD4, GAB3, TFPI, TPST2, P2RY10, PTCRA, KNDC1, MED6, THRB, FUNDC2, CLPS, IL13, PDCD1LG2, PTPN21, C1QA, RMP64, SOCS1, ATP2A3, HLX, TRPM3, INPP5A, DUOXA2, TGFB1, TG, KCNA4, TRIM40, SMURF1, NRAP, ZC2HC1C, FBP1, CPSF3, SQLE, SBNO1, RASL12, CHL1, FADS1, INPP5J, NCAPD2, KAZN, BMPR1A, B3GALT1, C1orf174, HAS3, TDRD10, FCRLB, RORC, BCAS1, AHCY, SNX21, CIDEC, CES1, NLRC5, CES3, CUTA, HABP2, CCSER2, HOMEZ, MFSD6, HPS4, PAX2, GALNT7, ERMAP, TPCN1, HYAL3, ODF2, SRP19, BATF3, HSBP1, TES, DOK5, SAAL1, CCPG1, NRM, ACRV1, PTBP2, SELENOT, ATF6, NELFE, NMUR1, SLITRK1, MAP4, ANK1, HSP90AA1, KBTBD7, PSD, RERG, SYNGR1, SYDE2, SF3B1, SFTPB, RPL22, PHF20L1, ADRA2C, PLA2G3, NXT1, BARHL1, CDC42SE1, MUS81, TFAP2B, SMYD2, COXFA4, TEC, USP47, ANAPC15, ECHDC1, KCNA1, NEDD9, GPR39, SNCA, NDUFS5, DPYSL2, CFL2, SERPINA12, VAMP7, RAB1A, ITIH1, GAST, KCNJ9, C2CD3, EFNB3, ZDHHC13, SLAMF1, VTN, EXTL1, KDM5A, SMCO3, ERP29, TMEM217, SLAMF6, COL1A1, SDS, TCF3, PTGFRN, AGPAT5, PPP4R3A, ADARB2, P2RY2, SLITRK4, PRKD2, HAND2, CEP120, ESRP1, MRPL40, CUX2, MEOX2, VTCN1, STARD3, SLC2A6, HYAL2, TFF2, TBX19, ITGA11, IGFBPL1, ATP2B1, GPI, IL17RB, PTPN9, MAP2K1, TAF4B, CACNA2D2, PLG, DAD1, SLC60A1, RNF125, PAFAH2, EHF, CHRNB2, CRYBB1, SMAD4, SYN3, MRPS31, NPEPL1, TGFB3, NAA25, TAGAP, LY96, STAP1, DEK, KCNA2, MYADM, KCNH2, CHD1, PEX1, KIF5C, IL1RAPL2, QSER1, GRHL2, CLGN, ARG1, STOML1, PACRGL, SLC29A1, PIGU, SLC37A1, AQP3, RBMX, CC2D1B, MID2, AQP2, RGL2, IGSF1, VDR, SLC2A11, ACAA1, PABPC1, SCNN1A, NUDCD1, CTSZ, NCOA4, SLC71A1, ZNF575, ACR, OTUD7B, FYN, KCNK16, DCT, LMNB2, GHRHR, DDHD1, MAL2, ICAM3, CYP1B1, DUOX2, LY9, GIMAP8, CIZ1, GPR4, KCNQ1, GLT6D1, PLP1, HMGB2, CMKLR1, NDUFB6, ZNF250, OPRD1, GJD2, REST, BMPR2, FBLIM1, COPA, DYNLL1, LINGO1, TMEM144, TCEANC2, BDNF, NAV1, EEA1, BTG3, OLR1, OPRM1, LAMC3, KCNA3, PFDN6, PITPNB, NSDHL, CNTD1, ARID4B, APOA1, SCAMP5, SARDH, IL7R, CENPF, SLC7A9, ZNF821, BIRC6, TMEM8B, NMU, ALG8, GIPC2, CLDN2, MED1, CPEB1, TSPAN2, TRIM37, ASXL1, CALB1, GFM1, OSBPL7, SEMA6D, SST, HKDC1, PER2, NPPB, DOCK10, STK38L, PLK2, EIF3E, PDHA1, LMBRD2, ADRB1, KPNA7, MSTN, CLCC1, CGA, GABRR2, TDP1, MYOT, ACP6, SLC30A8, CDH1, MITD1, IL20, P2RY4, RAB11FIP2, ARMC9, TRIM26, SATB1, HAMP, MOCS2, PROX2, HBEGF, SNX12, RYK, KIAA1549L, CYP11A1, EFNA5, SSUH2, PRR14L, LHX2, HCRT, NAMPT, IRS1, SLC7A13, CNTN4, CKMT2, CA3, KRT8, S100A12, ZKSCAN4, CLCN6, SPI1, TAP1, RCCD1, ALG11, CCNF, GABRQ, TCTN2, TPRKB, SLC35F5, TPM4, RRAD, ATIC, MTCH1, ZBTB22, NPY, NRSN1, FBXL22, RBM38, UPB1, CHEK1, POLR1C, ZNF268, BMPR1B, RAB11FIP5, TATDN3, ICOS, SIK3, BDP1, TRIM69, ELOVL1, GLRA2, RNF222, DENND3, SHISA2, AMMECR1, NPY2R, KLF4, A2M, MTUS1, TM4SF20, ANAPC16, NCOA7, GFRA1, CD40LG, SERPINB8, SLC22A16, ATG14, CCDC50, ARNT2, DTWD1, GUCA2B, PDE6C, OIT3, KLF1, CCDC136, ADCY10, ANXA7, MYOCD, SOX13, CHM, CALY, ATF7IP, SLC38A4, TMEM168, CCR7, MEGF11, WDR64, ABCC2, ZDHHC22, MAPK8, NUP62, SMIM19, PWWP2B, AK5, ACRBP, OPALIN, RPL5, DNM1, ZFP30, KAT2A, HAND1, IL19, SMOC1, FITM2, PARP4, CD96, MAGI3, FAM131B, ACKR1, CCDC60, FETUB, TRIM50, UCP3, SMPX, JPH4, SEMA6C, CDCA7, NGB, TRMO, MCM3AP, NKX1-2, UGCG, TSPAN1, RSBN1, NPTN, MND1, RBP4, SLC30A7, INHA, NCF2, FBXL3, TRMT1L, IL12RB1, ZNF25, GCK, SLC17A4, DMTN, SSTR1, CARM1, EPOR, SEMA4D, RUNX2, MPZL3, FOXQ1, CDK16, HOXA3, NHERF4, NFAT5, GCKR, SGTB, KLHL31, CXCR6, CCNJL, MYO5A, NXN, ZFHX4, MTMR9, DENND1A, OSTC, ABCA4, MS4A12, AOC1, CASP8AP2, DRG1, HAUS8, SIK2, PROP1, HCRTR2, NKX2-1, TCF7L2, F13A1, MRPL9, STARD10, FGF17, CXCL11, CKM, FUOM, KRT3, TCF21, SLC34A2, CTTNBP2NL, PDE9A, PFKFB1, DR1, EPCAM, PACSIN2, PTGS2, RPS20, CSPP1, LEP, SLC38A3, LRRK2, RXRB, SEC61A2, KDM5C, GRM4, RNFT2, P4HA1, ASAP2, EGR2, ARRDC2, TSHZ1, TMEM89, SLC31A1, UBA3, SETD5, GPR15, ARPC5L, CDC25C, GPR180, BPIFA1, MUC13, TMEM33, RND3, NUP133, LIPH, BIRC2, DNMT3B, AR, BTD, UBL5, ABCA3, PTGS1, BCL10, IL13RA2, SNRPC, NOXRED1, CCL3L1, OAZ2, DUOXA1, ESR1, PAX9, SRSF11, LAMP1, SOAT1, IHH, CSF3R, MAPKAPK5, MAP7D1, TNP2, ADRA2B, CTCFL, F7, RELA, GNPAT, PDZK1, CCL17, PPP2R2A, PPP1R9B, BORA, IQGAP1, MCL1, CALM1, BACE1, FSIP1, SYT10, VCL, LHFPL4, GLTPD2, TPD52, ESRRB, SLC22A2, PSME3, AASS, CEP295, APCDD1L, ACLY, PITPNM2, RAI2, NCKAP5L, BTRC, CDHR1, ATP1A4, SLC26A5, PKMYT1, FABP5, VPS39, CLDN6, HTR3A, CITED1, MYOF, CSRNP3, LRRC23, COL14A1, SMPD2, SMG9, RPP40, ITGB3, AP5Z1, TDO2, GPM6B, LCK, PNLIPRP1, SOX30, CNOT1, AFP, CARMIL1, LDHA, SH2D5, HNF1A, HEPHL1, PLEKHH1, ADCY4, FILIP1L, HUWE1, MTHFR, COLEC12, EBF3, SMAD3, ATRIP, FRMD8, PLAG1, SARAF, U2AF2, CHGB, ACAA2, ALB, ZNF638, SLPI, NTRK3, SHF, MX1, UBTD2, CFD, SMU1, NEFL, BIN3, WNT10B, GTF2A1, SRM, STOX2, GOLGA4, PSMB4, HSD17B8, MEF2D, NTF3, TTBK1, SLC3A1, KCNJ3, DPH5, ADORA1, CSN3, GBA1, PTPRJ, CREB1, NAGS, AVPR2, ARHGAP31, LGALS3, C4A, A1CF, CAMK4, LAMC2, PEG3, SELENOP, LRIF1, ATP2B4, TMEM116, GATA5, OSM, ZSCAN16, CEP152, ITIH2, COL17A1, UGGT2, TBX3, LPP, ATP6V0A4, GRAP2, CLDN18, ACAT2, TIE1, BRWD3, ZNF185, LEPROT, RUFY4, HSPB8, PDE2A, PFDN4, MRPL24, CHRDL1, RTN4, GPSM3, HTR4, KRT4, FKBP5, SH2B3, DDX55, MKLN1, GBA3, OPRL1, PBX2, OR6K3, PDLIM1, ANO9, IL17A, IVD, HK1, PRTG, ITM2B, PTPN7, SLC25A3, CD3G, CC2D2A, ARL6IP5, PGRMC1, SUN1, NLGN3, BCCIP, PGLYRP1, PKN3, PDE4B, TBCD, KCNMB1, PKD2L1, TMPRSS15, TMOD2, PDCD10, NFX1, ADCK5, OAS2, DZIP3, EXOSC8, LRRIQ3, BRD10, LBP, RHCG, ACP5, ARG2, GHSR, SORBS2, THAP5, DPP8, GPX6, VARS2, CCDC167, AGRP, MOSPD2, CHIC2, KCNRG, ZNF629, ENPEP, ARID5B, RWDD2A, ALX3, RDH12, PAEP, CCNA1, SKIC8, MMP11, NODAL, ID4, LDLRAP1, SNAP91, CTSD, BHMT, TFAP2D, HVCN1, SYT13, ITLN2, IFNG, ATCAY, SLC22A1, VWF, RAB3GAP1, SLC7A8, PTGER3, RNF19A, CRELD1, ITIH4, BCAT2, NR5A1, FLT1, B3GLCT, M6PR, NDUFB8, CTSS, MPC2, HMGCLL1, DAB1, MEDAG, STEAP4, NKAIN3, DNM3, AGTPBP1, CBFA2T2, ARR3, FUCA2, GDF5, LRRC28, UPK2, ZNF184, NDUFS6, MPHOSPH10, KLF3, CSF3, THSD4, SLAMF7, CCDC160, LAD1, PGBD1, ADAMTS1, SCFD1, SLIT1, USP46, RRM2B, GHITM, PHLDB2, TOP2B, SNED1, PNMT, GP2, AP1S2, ADAMTS2, RGP1, PISD, C6orf62, FBXO9, POU2F1, MTOR, ANKRD13C, ENTPD1, POSTN, ABHD4, MMP12, RAD54B, SCG5, CDC42BPA, MT-CYB, DNAJC2, FDPS, SEC31B, KCND2, MYB, ZNF831, WDR47, CD4, C3, NOC3L, RFX7, SEL1L2, CTSC, PTGER2, IGFBP7, COL6A2, TTC21A, MFAP3, DMXL1, DOCK9, AHI1, PDCL, EIF4A2, RASL11B, POLL, BCL2A1, PIK3R5, ROR2, KLRG1, UTP6, PCIF1, NFKB2, GP1BA, PRR15, CYP17A1, WDR19, IFIT5, CLEC1B, HIPK3, AGTR2, ULK4, TP53BP2, HOXD12, UROC1, CA6, SRPX, SPTB, CPED1, GCDH, MYL1, SLC22A17, CYP24A1, CPNE5, MYC, BAZ1A, ADPGK, AMN, ZIC3, SLC5A5, CHST9, CDK6, CD86, TRAFD1, GALP, CLK3, LRP6, KIF4A, SOD2, MKRN3, ZP3, ST3GAL4, CPB1, UVRAG, SLC5A9, RIMKLB, THBS1, HCFC2, DIO1, FFAR2, SLC1A1, AQP10, CILP, CBLN2, SULF1, TTI1, P4HA3, FEM1B, ANXA13, ZNF317, MTMR10, HSD17B1, DLD, SHISA5, AAAS, GP9, TTF2, ITGAV, CDKN3, SEC23B, COQ9, SCNN1G, MAP3K9, PIK3R4, NNMT, PBDC1, NCOA1, INA, PPIL2, PTPN23, NPPC, CLIC5, ARGLU1, STAR, AK3, SFXN4, SSTR5, PCGF6, S100A8, PRSS55, KHNYN, WRNIP1, C1orf56, CDKN1A, GJA5, HCN3, HPN, SLC46A2, GC, TPT1, WDFY4, NFATC4, DIO3, CHIT1, ARNT, AGER, FHL1, LIPC, PRDX3, ATG13, PSMA4, G2E3, HEXB, TMED10, MPHOSPH9, SLC16A1, KLF10, ZNF789, TRIP11, FAIM2, AP2A2, SBF2, ROR1, PIWIL1, HSP90B1, ARHGAP30, STXBP5, RPS12, HECW1, GABRP, GPR33, NRSN2, ZC3H15, CD3E, PMM1, SOSTDC1, ZIC4, NOSIP, BPIFB3, TBC1D10A, FAM131C, TEK, ACE2, IFT54, OSR2, MMP9, ZNF512, TNNC2, OSBP2, DNAJC5B, PRPF40A, NSUN7, PDX1, PI4KA, ABCG2, STK25, MTMR14, DTX2, RIDA, AP1B1, BHLHE41, SCD, MLC1, VPS13C, CHCHD1, F9, HNRNPH3, SLC16A12, CD36, SNX31, TIPE2, GPT2, VAPB
